Paper: PMC5226504
Source: Rummagene, which extracts columns of genes from supplementary tables. Genes are given as human symbols even where the study used another organism, and not in the table's order.

Column: oncotarget-07-49246-s004.xlsx-sheet1-locus; oncotarget-07-49246-s005.xlsx-sheet3-locus; oncotarget-07-49246-s005.xlsx-sheet4-locus
Caption: than the minimum of 5 in MToolBox. We identified 119 false positive somatic mutations (**Supplementary_Table_3**)
Genes (13): MT-ND3, MT-CO3, MT-ND4L, MT-CO1, MT-ND1, MT-ND2, MT-ND5, MT-ATP6, MT-ATP8, MT-CO2, MT-CYB, MT-ND6, MT-ND4

Column: oncotarget-07-49246-s004.xlsx-sheet2-locus; oncotarget-07-49246-s004.xlsx-sheet3-locus
Caption: than the minimum of 5 in MToolBox. We identified 119 false positive somatic mutations (**Supplementary_Table_3**)
Genes (10): MT-ND5, MT-ND4, MT-ND6, MT-CO2, MT-ND2, MT-CYB, MT-ND1, MT-CO3, MT-CO1, MT-ND3

Column: oncotarget-07-49246-s005.xlsx-sheet6-locus
Caption: potentially pathogenic mutations in our set. A total of 476 mtDNA events were identified (**Supplementary_Table_4**)
Genes (10): MT-ATP6, MT-CYB, MT-ATP8, MT-ND4, MT-CO1, MT-ND5, MT-ND6, MT-ND3, MT-ND1, MT-ND2

Column: oncotarget-07-49246-s005.xlsx-sheet7-locus
Caption: potentially pathogenic mutations in our set. A total of 476 mtDNA events were identified (**Supplementary_Table_4**)
Genes (5): MT-ATP6, MT-ATP8, MT-CYB, MT-CO1, MT-ND4

Column: oncotarget-07-49246-s003.xlsx-sheet1-Locus
Caption: pairs. Thus, we focused our attention on 89 variants with matching CI of HF (**Supplementary_Table_2**)
Genes (12): MT-ND6, MT-ND4L, MT-CO3, MT-ND3, MT-ND4, MT-ND2, MT-CO1, MT-CO2, MT-ND5, MT-ND1, MT-CYB, MT-ATP6

Column: oncotarget-07-49246-s003.xlsx-sheet2-Locus
Caption: pairs. Thus, we focused our attention on 89 variants with matching CI of HF (**Supplementary_Table_2**)
Genes (11): MT-ATP6, MT-ND5, MT-CO1, MT-ND2, MT-ND3, MT-ND1, MT-ND4, MT-CO2, MT-ND6, MT-CYB, MT-CO3

Column: oncotarget-07-49246-s003.xlsx-sheet3-Locus
Caption: pairs. Thus, we focused our attention on 89 variants with matching CI of HF (**Supplementary_Table_2**)
Genes (10): MT-ND6, MT-ND1, MT-ND2, MT-ATP6, MT-ND5, MT-ND4, MT-ND3, MT-CYB, MT-CO3, MT-CO1

Column: oncotarget-07-49246-s003.xlsx-sheet4-Locus
Caption: pairs. Thus, we focused our attention on 89 variants with matching CI of HF (**Supplementary_Table_2**)
Genes (7): MT-ATP6, MT-CO1, MT-ND6, MT-ND5, MT-CO2, MT-ND4, MT-CYB
